Paper: PMC5985582
Gene lists read by software from the paper's tables and supplementary files (Rummagene). Names were converted to human gene symbols, whatever the organism studied; row order is not kept.

Column: 40478_2018_540_MOESM4_ESM.xlsx-Blad1-Gene_names
Caption: spectrometry (LC-MS-MS) was performed on the 20 laser-dissected tissue samples. This allowed quantification of 2**4**  Table S1. Complete dataset, containing log2 transformed quantitative values (LFQ values) of all quantified proteins per individual case. (XLSX 665 kb)
Genes (2270): A2M AAK1 AARS1 AASDHPPT ABAT ABCD3 ABCF3 ABHD10 ABHD11 ABHD12 ABHD14B ABHD17B ABHD6 ABI1 ABI2 ABLIM2 ABR ABRACL ACAA1 ACAA2 ACACA ACAD9 ACADM ACADSB ACADVL ACAN ACAT1 ACBD5 ACBD7 ACLY ACO1 ACO2 ACOT13 ACOT7 ACOT9 ACSF2 ACSF3 ACSL6 ACSS1 ACTB ACTBL2 ACTG1 ACTN1 ACTN2 ACTN4 ACTR1A ACTR1B ACTR2 ACTR3 ACTR3B ACYP1 ACYP2 ADAM10 ADAM11 ADAM22 ADAM23 ADAP1 ADD1 ADD2 ADD3 ADGRG1 ADGRL1 ADGRL3 ADH5 AFDN AFG1L AFG3L2 AGAP3 AGFG1 AGK AGL AGPAT3 AGPS AGRN AHNAK AHSA1 AIDA AIFM1 AIMP1 AIMP2 AIP AJM1 AK1 AK3 AK4 AK5 AKAP10 AKAP12 AKAP5 AKAP7 AKR1A1 AKR1B1 AKR7A2 ALCAM ALDH1B1 ALDH1L1 ALDH2 ALDH3A2 ALDH4A1 ALDH5A1 ALDH6A1 ALDOA ALDOC AMER2 AMPH ANK1 ANK2 ANK3 ANKFY1 ANKRD10 ANKRD29 ANKRD40 ANKS1B ANP32A ANP32E ANXA1 ANXA11 ANXA5 ANXA6 AP1B1 AP1G1 AP1M1 AP1S1 AP2A1 AP2A2 AP2B1 AP2M1 AP2S1 AP3B1 AP3B2 AP3D1 AP3M2 AP3S1 AP3S2 APCS APEX1 APMAP APOA1 APOB APOD APOE APOL2 APOO APOOL APP APPL1 APRT AQP4 ARCN1 ARF4 ARF5 ARF6 ARFGAP1 ARFGAP2 ARFGEF3 ARFIP2 ARGLU1 ARHGAP1 ARHGDIA ARHGDIB ARHGEF17 ARHGEF2 ARHGEF7 ARL1 ARL15 ARL3 ARL6IP5 ARL8A ARL8B ARMC1 ARMC10 ARPC1A ARPC2 ARPC3 ARPC4 ARPC5 ARPC5L ASAH1 ASNS ASPH ASS1 ASTN1 ASTN2 ATAD1 ATG3 ATG9A ATIC ATL1 ATL2 ATP10D ATP12A ATP1A1 ATP1A2 ATP1A3 ATP1B1 ATP1B2 ATP1B3 ATP2A1 ATP2A2 ATP2A3 ATP2B1 ATP2B2 ATP2B3 ATP2B4 ATP5F1A ATP5F1B ATP5F1C ATP5F1D ATP5ME ATP5MF ATP5MF-PTCD1 ATP5MG ATP5MJ ATP5MK ATP5PB ATP5PD ATP5PF ATP5PO ATP6AP1 ATP6AP2 ATP6V0A1 ATP6V0C ATP6V0D1 ATP6V0D2 ATP6V1A ATP6V1B2 ATP6V1C1 ATP6V1D ATP6V1E1 ATP6V1F ATP6V1G1 ATP6V1H ATP8A1 ATP9A ATPAF1 ATXN10 B2M B3GAT3 BABAM2 BAG6 BAIAP2 BANF1 BASP1 BAX BBOX1 BBS9 BCAN BCAP31 BCKDHA BCKDHB BCL2L1 BCL2L13 BCL2L2 BCS1L BDH1 BDH2 BID BIN1 BLMH BLOC1S1 BLVRA BLVRB BMERB1 BNIP1 BOLA2 BPGM BPHL BPIFA1 BPIFB1 BRI3BP BRINP1 BRK1 BROX BRSK1 BRSK2 BSG BSN BTBD16 BTN3A3 BZW1 C12orf57 C19orf12 C1QB C1QBP C1QC C1QTNF5 C2CD2L C3 C4A C4B C6orf136 C8G CA1 CA14 CA2 CAB39 CAB39L CACNA2D1 CACNA2D3 CACYBP CADM1 CADM2 CADM3 CADM4 CADPS CADPS2 CALM1 CALR CAMK1 CAMK1D CAMK2A CAMK2B CAMK2D CAMK2G CAMKK1 CAMKK2 CAMKV CAND1 CAND2 CANX CAP1 CAP2 CAPG CAPN1 CAPN2 CAPNS1 CAPRIN1 CAPS CAPZA1 CAPZA2 CAPZB CARHSP1 CARNS1 CARS1 CASKIN1 CAV1 CAVIN1 CAVIN2 CBR1 CBR3 CCDC136 CCDC51 CCDC92 CCNY CCT2 CCT3 CCT4 CCT5 CCT6A CCT7 CCT8 CD200 CD37 CD44 CD47 CD59 CD81 CD82 CD9 CD99L2 CDC37 CDC42 CDC42EP4 CDC42SE2 CDC50A CDH13 CDH2 CDH23 CDIPT CDK5 CDO1 CDS1 CDS2 CELF2 CEND1 CEP170 CETN2 CFL1 CFL2 CFTR CHCHD3 CHCHD4 CHCHD6 CHDH CHL1 CHMP3 CHMP4B CHMP5 CHMP6 CHMP7 CHP1 CIAO2B CIRBP CISD1 CISD2 CIT CKAP4 CKAP5 CKB CKM CKMT1A CKMT2 CLASP1 CLASP2 CLDN11 CLEC2L CLIC1 CLIC4 CLINT1 CLIP2 CLPTM1 CLTA CLTB CLTC CLU CLVS1 CLVS2 CMAS CMBL CMPK1 CMTM5 CNDP2 CNN3 CNOT9 CNP CNPY2 CNRIP1 CNTFR CNTN1 CNTN2 CNTNAP1 CNTNAP2 COA1 COA3 COASY COL25A1 COL4A2 COL6A1 COL6A2 COL6A3 COMMD10 COMMD5 COMMD8 COMMD9 COMT COPA COPB1 COPE COPS2 COPS3 COPS4 COPS6 COPS7A COPS8 COPZ1 COQ10A COQ10B COQ5 COQ6 COQ7 COQ9 CORO1A CORO1B CORO1C CORO2B COTL1 COX11 COX20 COX4I1 COX5A COX5B COX6B1 COX6C COX7A1 COX7A2 COX7A2L COX7C COXFA4 CPLX1 CPLX2 CPNE6 CPT1A CPT2 CRABP1 CRAT CRIP2 CRK CRKL CRMP1 CRTAC1 CRYAB CRYL1 CRYM CRYZ CS CSDE1 CSE1L CSNK2A2 CSPG5 CSRP1 CST3 CSTA CSTB CTBP1 CTNNA1 CTNNA2 CTNNB1 CTNND1 CTNND2 CTPS1 CTSB CTSD CTTN CUL1 CUL3 CUL5 CUTA CX3CL1 CYB5A CYB5B CYB5R1 CYB5R2 CYB5R3 CYC1 CYCS CYFIP1 CYFIP2 CYRIA CYRIB CZIB DAAM2 DAD1 DAG1 DARS1 DBN1 DBT DCAKD DCLK1 DCLK2 DCPH1 DCTN1 DCTN2 DCTN3 DCTN4 DCTN6 DCUN1D1 DCXR DDAH1 DDAH2 DDB1 DDOST DDRGK1 DDX1 DDX17 DDX5 DDX6 DGKQ DGLUCY DHRS7 DHX15 DHX9 DIABLO DIRAS1 DIRAS2 DLAT DLD DLG1 DLG2 DLG3 DLG4 DLGAP1 DLST DMAC2L DMBT1 DMD DMTN DMXL2 DNA2 DNAJA1 DNAJA2 DNAJA3 DNAJB1 DNAJB11 DNAJB2 DNAJB4 DNAJC11 DNAJC19 DNAJC30 DNAJC5 DNAJC6 DNM1 DNM1L DNM2 DNM3 DOCK3 DPM1 DPM3 DPP10 DPP6 DPYSL2 DPYSL3 DPYSL4 DRG1 DRG2 DST DSTN DTNA DUSP3 DYNC1H1 DYNC1I1 DYNC1I2 DYNC1LI1 DYNC1LI2 DYNLL1 DYNLL2 ECHS1 ECI1 ECSIT EDF1 EEF1A2 EEF1B2 EEF1D EEF1G EEF2 EFHD2 EFTUD2 EGFR EHD1 EHD2 EHD3 EHD4 EIF1 EIF1AD EIF1B EIF2AK2 EIF2B2 EIF3A EIF3B EIF3F EIF3K EIF3L EIF4A1 EIF4A2 EIF4B EIF4E2 EIF4G2 EIF4H EIF5 EIF5A ELAVL1 ELAVL2 ELAVL3 ELAVL4 ELMO1 ELMO2 ELOB ELOC ELP3 EMC1 EMC2 EMC3 EMC4 EMC6 EMD ENDOD1 ENO1 ENO2 ENOPH1 ENPP6 ENTPD2 EPB41L1 EPB41L2 EPB41L3 EPDR1 EPHA4 EPHX1 EPM2AIP1 EPN1 EPN3 EPS15L1 ERC2 ERGIC1 ERH ERLIN2 ERMN ERP29 ERP44 ESF1 ESYT1 ESYT2 ETF1 ETFA ETFB ETFDH ETHE1 EXOC1 EXOC2 EXOC7 EXOG F3 FAAH FABP3 FABP7 FAIM2 FAM162A FAM241B FAM3C FAM81A FARSA FARSB FASN FASTKD4 FBXO2 FBXO41 FDPS FDX2 FDXR FECH FGA FGB FGG FH FHL1 FIBP FIS1 FKBP1A FKBP2 FKBP4 FKBP8 FLNA FLOT1 FLOT2 FMNL2 FN3K FREM2 FSCN1 FSD1 FSD1L FTH1 FTL FUNDC1 FUNDC2 FXN FXYD1 FXYD6 FXYD7 G3BP1 G3BP2 GABARAPL2 GABBR1 GABRA1 GABRB3 GABRG2 GAD1 GAD2 GAMT GANAB GAP43 GAPDH GATD1 GATD3 GBE1 GCAT GCLC GCLM GCSH GDAP1 GDAP1L1 GDI1 GDI2 GDPD1 GET3 GET4 GFAP GFM1 GGT7 GID8 GIT1 GJA1 GLG1 GLIPR2 GLO1 GLOD4 GLRX3 GLRX5 GLS GLTP GLUL GMFB GNA11 GNA13 GNA14 GNAI1 GNAI2 GNAI3 GNAO1 GNAQ GNAS GNAZ GNB1 GNB2 GNB5 GNG10 GNG12 GNG2 GNG3 GNG4 GNG7 GNL1 GOLGA7 GOLGA7B GOT1 GOT2 GPD1L GPD2 GPHN GPI GPM6A GPM6B GPNMB GPR158 GPS1 GPX1 GPX4 GRB2 GRHPR GRIA2 GRIA3 GRPEL1 GSK3A GSK3B GSN GSTK1 GSTM2 GSTM3 GSTO1 GSTP1 GSTT1 GSTZ1 GUCY1B1 GUK1 H4C1 HABP4 HACD3 HACL2 HADH HADHA HADHB HAPLN1 HAPLN2 HAPLN4 HARS1 HAX1 HBA1 HBB HBD HBG1 HBG2 HDAC11 HDHD2 HDHD3 HEBP1 HEBP2 HEPACAM HGS HIBADH HIBCH HIGD1A HIGD1C HIGD2A HINT1 HINT2 HINT3 HIP1R HK1 HMGB1 HMOX2 HNRNPA0 HNRNPA2B1 HNRNPA3 HNRNPD HNRNPDL HNRNPH1 HNRNPH2 HNRNPH3 HNRNPK HNRNPL HNRNPM HNRNPR HNRNPU HNRNPUL1 HOMER1 HPCA HPCAL1 HPCAL4 HPRT1 HRAS HSD11B1 HSD17B10 HSD17B12 HSD17B4 HSDL1 HSDL2 HSP90AA1 HSP90AB1 HSP90B1 HSPA12A HSPA13 HSPA2 HSPA4 HSPA4L HSPA5 HSPA8 HSPA9 HSPB1 HSPB6 HSPD1 HSPG2 HSPH1 HTRA1 HTT HUWE1 HYOU1 IARS1 IARS2 IBA57 ICAM1 ICAM5 IDH2 IDH3A IDH3B IDH3G IER3IP1 IFT27 IFT43 IGBP1 IGSF21 IGSF8 IGSF9B ILF2 ILF3 IMMT INA INPP1 INPP4A INPP5A IPO5 IPO7 IQGAP1 IQSEC1 IQSEC2 ISCA1 ISCA2 ISG20L2 ISOC2 IST1 ITFG1 ITGA6 ITGA7 ITGAV ITGB1 ITGB6 ITGB8 ITM2C ITPR1 JAM3 JUP KARS1 KBTBD11 KCNA1 KCNAB2 KCNMA1 KCTD12 KCTD16 KDSR KGD4 KHDRBS1 KHDRBS3 KIAA0513 KIAA1217 KIF18A KIF1A KIF20B KIF21A KIF2A KIF3A KIF3B KIF4B KIF5B KIFBP KPNB1 KRT1 KRT2 KRT6B KRT9 KTN1 KYAT1 KYAT3 L1CAM LAMA2 LAMB2 LAMC1 LAMP1 LAMP2 LAMTOR1 LAMTOR3 LAMTOR4 LANCL1 LANCL2 LARS1 LASP1 LCMT1 LDHA LDHB LETM1 LGALS1 LGALS3BP LGALSL LGI1 LGI3 LIN7A LIN7C LINGO1 LLGL1 LMAN1 LMAN2 LMNA LMNB1 LMNB2 LNPEP LONP1 LRP1 LRP5 LRPAP1 LRPPRC LRRC40 LRRC47 LRRC4B LRRC57 LRRC59 LRRC73 LRRC8A LSAMP LSM14B LSM2 LTA4H LTF LY6H LYNX1 LYPLA2 LYPLAL1 LYRM4 LYRM7 LYZ LZTFL1 MACF1 MACROD1 MACROH2A1 MADD MAG MAGEE1 MAL2 MAOA MAOB MAP1A MAP1B MAP1LC3A MAP1S MAP2 MAP2K1 MAP2K2 MAP2K4 MAP2K6 MAP3K5 MAP6 MAP6D1 MAPK1 MAPK3 MAPRE1 MAPRE2 MAPRE3 MAPT MARCKS MARCKSL1 MARK2 MAT2A MAT2B MATR3 MBLAC2 MBP MCAM MCCC1 MCTS1 MCU MDH1 MDH2 MDN1 ME1 ME2 ME3 MERTK MEST MFF MFN2 MGLL MGP MGST1 MGST3 MICOS10 MICOS13 MICU3 MIEN1 MIF MIMS1 MIMS2 MLC1 MLEC MLF1 MLF2 MLLT11 MMAB MMGT1 MMUT MOB2 MOG MOGS MON2 MPC1 MPC2 MPI MPP1 MPP2 MPV17 MRAS MRI1 MRPL1 MRPL11 MRPL12 MRPL17 MRPL23 MRPL4 MRPL41 MRPL43 MRPL48 MRPL49 MRPL54 MRPS14 MRPS16 MRPS22 MRPS26 MRPS27 MSI2 MSRA MT-ATP6 MT-ATP8 MT-CO1 MT-CO2 MT-CO3 MT-CYB MT-ND1 MT-ND3 MT-ND4 MT-ND5 MT-ND6 MTCH1 MTCH2 MTCL3 MTDH MTFP1 MTFR1L MTHFD1 MTMR1 MTOR MTPN MTRES1 MTSS2 MTURN MTX1 MTX2 MTX3 MUC19 MVP MXRA7 MYADM MYEF2 MYH10 MYH11 MYH14 MYH2 MYH9 MYL1 MYL11 MYL6 MYL6B MYLK MYO18A MYO1D MYO5A MYO6 MYO9B NAE1 NAGK NAMPT NANS NAP1L1 NAP1L4 NAP1L5 NAPA NAPB NAPG NARS1 NAXE NBEA NCALD NCAM1 NCAM2 NCAN NCDN NCEH1 NCK2 NCKAP1 NCKIPSD NCLN NCS1 NCSTN NDP NDRG1 NDRG2 NDRG3 NDRG4 NDUFA10 NDUFA11 NDUFA12 NDUFA13 NDUFA2 NDUFA3 NDUFA5 NDUFA6 NDUFA7 NDUFA8 NDUFA9 NDUFAB1 NDUFAF3 NDUFAF4 NDUFB1 NDUFB10 NDUFB11 NDUFB3 NDUFB4 NDUFB5 NDUFB6 NDUFB7 NDUFB8 NDUFB9 NDUFC1 NDUFS1 NDUFS2 NDUFS3 NDUFS4 NDUFS5 NDUFS6 NDUFS7 NDUFS8 NDUFV1 NDUFV2 NDUFV3 NEBL NECAB1 NECAP1 NECTIN1 NEFH NEFL NEFM NEGR1 NENF NEO1 NF1 NFASC NFS1 NFU1 NGEF NIF3L1 NINJ1 NINJ2 NIPSNAP1 NIPSNAP2 NIPSNAP3A NIT1 NKIRAS1 NLGN2 NLN NME1 NME2 NME3 NNT NONO NOVA1 NOVA2 NPEPPS NPLOC4 NPM1 NPTN NPTX1 NPTXR NQO1 NRAS NRBP1 NRCAM NRN1 NRXN1 NRXN3 NSF NSFL1C NT5C NT5DC3 NT5E NTM NTPCR NTRK2 NTRK3 NUBP2 NUBPL NUCLEOLIN NUDC NUDCD2 NUDCD3 NUDT2 NUDT21 NUP93 NUTF2 OAT OCIAD1 OCIAD2 OGDH OGDHL OGT OLA1 OLFM1 OMG OPA1 OPALIN OPCML OPTN ORMDL3 OSBP OSBPL1A OSBPL8 OSTC OSTF1 OTUB1 OTUD6B OXCT1 OXR1 OXSR1 P2RX7 P4HB PA2G4 PABPN1 PACS1 PACSIN1 PADI2 PAFAH1B1 PAFAH1B2 PAFAH1B3 PAK1 PAK2 PALM PAM16 PANK4 PARD3 PARK7 PARP1 PASK PBXIP1 PC PCBP1 PCBP2 PCCA PCCB PCDH1 PCDH7 PCDHB1 PCLO PCMT1 PCSK1N PCYOX1 PCYOX1L PDCD10 PDCD5 PDCD6 PDCD6IP PDE12 PDE1A PDE1B PDE1C PDE2A PDHA1 PDHB PDHX PDIA3 PDIA4 PDIA6 PDK2 PDK3 PDP1 PDXK PDZD11 PEA15 PEBP1 PEX11B PEX19 PEX3 PEX5L PFDN1 PFDN2 PFDN4 PFDN5 PFKL PFKM PFKP PFN1 PFN2 PGAM1 PGAM2 PGAM5 PGD PGK1 PGK2 PGLS PGM1 PGRMC1 PGRMC2 PHB1 PHB2 PHGDH PHLDA3 PHPT1 PHYHD1 PHYHIP PHYHIPL PI4KA PICALM PIGK PIGR PIGS PIK3R1 PIN1 PIP PIP4K2A PIP4K2B PIP4K2C PIP5K1C PITHD1 PITPNA PITPNB PKM PKP4 PLAAT3 PLCB1 PLCD1 PLCD3 PLCXD3 PLD3 PLEC PLEKHA1 PLEKHB1 PLGRKT PLLP PLP1 PLPBP PLPP3 PLS3 PLSCR4 PLXNA4 PLXNB1 PLXNB2 PMP2 PMPCA PMVK PNKD PNP PNPLA6 PNPT1 POLG POLR2E POLR2H POLR2I POMGNT2 PON2 POR POTEI PPA1 PPA2 PPCS PPFIA2 PPFIA3 PPIA PPIB PPIF PPIL1 PPIL3 PPM1F PPM1H PPM1L PPME1 PPP1CA PPP1CB PPP1CC PPP1R21 PPP1R7 PPP1R9A PPP1R9B PPP2R1A PPP2R2A PPP2R5D PPP2R5E PPP3CA PPP3CB PPT1 PRAF2 PRDX1 PRDX2 PRDX3 PRDX4 PRDX5 PRDX6 PREP PREPL PRKAA1 PRKAB2 PRKACA PRKACB PRKACG PRKAG1 PRKAG2 PRKAR1A PRKAR2A PRKAR2B PRKCA PRKCB PRKCE PRKCG PRKCSH PRKDC PRKRA PRNP PRODH PRPF19 PRPF8 PRPSAP2 PRRT2 PRXL2A PRXL2B PSAP PSAT1 PSD3 PSMA1 PSMA2 PSMA4 PSMA5 PSMA6 PSMB1 PSMB2 PSMB3 PSMB4 PSMC1 PSMC2 PSMC3 PSMC4 PSMC5 PSMC6 PSMD1 PSMD11 PSMD12 PSMD13 PSMD14 PSMD2 PSMD3 PSMD4 PSMD5 PSMD6 PSMD8 PSME2 PSPC1 PTBP1 PTBP2 PTGDS PTGES2 PTGES3 PTGR1 PTGR3 PTMS PTPA PTPMT1 PTPN11 PTPN23 PTPRA PTPRD PTPRE PTPRS PTPRZ1 PTRH2 PTRHD1 PUDP PURA PYGB PYGM QDPR QKI RAB10 RAB11FIP4 RAB12 RAB14 RAB18 RAB1A RAB21 RAB22A RAB23 RAB24 RAB27B RAB2A RAB2B RAB31 RAB35 RAB37 RAB39B RAB3A RAB3B RAB3C RAB3D RAB4A RAB4B RAB5A RAB5B RAB5C RAB6A RAB6B RAB7A RAB8A RAB8B RAB9A RAB9B RABEP1 RABIF RAC3 RAD23B RALA RALB RALGAPA1 RALY RAN RANBP1 RANGAP1 RAP1A RAP1B RAP1GAP RAP1GDS1 RAP2A RAP2B RAP2C RAPGEF2 RAPGEF4 RARS1 RBM14 RBM3 RBM39 RBM8A RBP1 RBX1 RCAN1 RCN1 RCN2 RDH11 RDH13 RDH14 REEP2 REEP5 RELCH RER1 RFTN1 RGCC RGS6 RGS7 RHBDD2 RHEB RHOB RHOG RHOT1 RHOT2 RIC8A RIMS3 RLBP1 RMDN3 RMND1 RNF170 RNH1 RO60 ROCK2 ROGDI ROMO1 RPA3 RPH3A RPL10A RPL11 RPL12 RPL13 RPL14 RPL15 RPL18A RPL21 RPL22 RPL23 RPL23A RPL24 RPL27 RPL27A RPL3 RPL30 RPL31 RPL35A RPL36 RPL38 RPL4 RPL5 RPL6 RPL7 RPL7A RPL9 RPLP1 RPLP2 RPN1 RPN2 RPS11 RPS13 RPS14 RPS15 RPS15A RPS16 RPS18 RPS19 RPS2 RPS20 RPS21 RPS23 RPS24 RPS25 RPS28 RPS3 RPS4X RPS5 RPS6 RPS6KA2 RPS7 RPS8 RPS9 RRM2B RSU1 RTCA RTCB RTL8A RTL8B RTN1 RTN3 RTN4 RTN4RL2 RTRAF RUFY3 RUSF1 RUVBL1 RWDD1 RYR2 S100A1 S100A13 S100A8 S100A9 S100B S1PR1 SAA1 SACM1L SACS SAE1 SAMM50 SAR1A SAR1B SARS2 SBF1 SCAI SCAMP1 SCAMP5 SCARB2 SCCPDH SCFD1 SCG2 SCN1A SCN1B SCN2A SCN2B SCO1 SCO2 SCOC SCP2 SCRN1 SCYL2 SDCBP SDHA SDHB SDHC SDHD SDR39U1 SEC11A SEC11C SEC14L2 SEC22B SEC23A SEC24C SEC31A SEC61B SEC61G SEL1L SELENOT SEMA7A SERPINA1 SERPINA3 SERPINB1 SERPINB6 SERPING1 SETX SEZ6L2 SF3A3 SF3B1 SF3B5 SF3B6 SFN SFPQ SFXN1 SFXN3 SFXN5 SGIP1 SGTA SGTB SH3BGRL2 SH3BGRL3 SH3GL1 SH3GL2 SH3GL3 SH3GLB1 SH3GLB2 SH3KBP1 SHANK3 SHISA4 SHMT2 SHTN1 SIRPA SIRT2 SIRT3 SIRT5 SKIC8 SKP1 SLC12A2 SLC12A4 SLC12A5 SLC17A6 SLC17A7 SLC1A2 SLC1A3 SLC1A4 SLC24A2 SLC25A1 SLC25A11 SLC25A12 SLC25A13 SLC25A18 SLC25A22 SLC25A24 SLC25A25 SLC25A27 SLC25A3 SLC25A4 SLC25A40 SLC25A46 SLC25A5 SLC25A6 SLC2A1 SLC30A9 SLC3A2 SLC41A3 SLC44A1 SLC44A2 SLC4A1 SLC4A4 SLC6A1 SLC6A11 SLC6A17 SLC7A14 SLC8A1 SLC8A2 SLC8A3 SLC9A1 SLIRP SMAP1 SMIM13 SMIM20 SMOC1 SMS SNAP23 SNAP25 SNAP29 SNAP91 SNCA SNCB SNCG SND1 SNPH SNRNP200 SNRPA1 SNRPD1 SNRPD2 SNRPD3 SNRPE SNRPF SNTA1 SNU13 SNX1 SNX12 SNX17 SNX2 SNX24 SNX3 SNX30 SNX4 SNX6 SNX9 SOD1 SOD2 SORBS1 SORL1 SORT1 SPARCL1 SPART SPCS2 SPCS3 SPG7 SPR SPTAN1 SPTB SPTBN1 SPTBN2 SPTBN4 SRCIN1 SRI SRP14 SRP9 SRPRB SRR SRSF1 SRSF10 SRSF2 SRSF3 SRXN1 SSB SSBP1 SSR1 SSR3 SSR4 STAM STAT1 STIM1 STIP1 STK39 STMN1 STOM STOML2 STRAP STUB1 STX12 STX1A STX1B STX4 STX6 STX7 STX8 STXBP1 STXBP5 STXBP5L STXBP6 SUB1 SUCLA2 SUCLG1 SUCLG2 SUGT1 SULT4A1 SUMF1 SURF1 SURF4 SV2A SV2B SVIP SYCP1 SYN1 SYN2 SYN3 SYNCRIP SYNE1 SYNE2 SYNGAP1 SYNGR1 SYNGR2 SYNGR3 SYNJ1 SYNJ2BP SYNPO SYNPR SYP SYPL1 SYT1 SYT12 SYT2 SYT7 TACO1 TAGLN2 TAGLN3 TALDO1 TARDBP TARS1 TAX1BP3 TBATA TBC1D10B TBC1D17 TBCA TBCB TBCD TCP1 TCP11L1 TDRD3 TECR TEDC2 TESC TFAM TFAP2C TGM2 THAP5 THY1 TIGAR TIMM10 TIMM13 TIMM17B TIMM22 TIMM44 TIMM50 TIMM8A TIMMDC1 TINAGL1 TIPE3 TJP1 TJP2 TK2 TKFC TKT TLE5 TLN1 TLN2 TLR7 TMCO1 TMED10 TMED2 TMED4 TMED5 TMED7 TMED9 TMEM109 TMEM11 TMEM126A TMEM14C TMEM163 TMEM205 TMEM222 TMEM240 TMEM256 TMEM33 TMEM35A TMEM43 TMEM65 TMEM70 TMEM94 TMF1 TMOD1 TMOD2 TMPO TMT1A TMX2 TMX3 TMX4 TNC TNPO1 TNPO2 TNPO3 TNR TOLLIP TOM1 TOM1L2 TOMM20 TOMM22 TOMM40 TOMM40L TOMM6 TOMM7 TOMM70 TOR1AIP1 TP53RK TPD52 TPD52L1 TPD52L2 TPI1 TPM1 TPM3 TPM4 TPP1 TPPP TPR TPRG1L TPRKB TPT1 TRAP1 TRAPPC1 TRAPPC3 TRAPPC4 TRAPPC5 TRIM2 TRIM23 TRIM28 TRIM3 TRIO TRMT112 TSC22D1 TSC22D4 TSFM TSN TSNAX TSPAN7 TST TSTD1 TTC17 TTC7B TTYH1 TUBA1B TUBA4A TUBA8 TUBAL3 TUBB TUBB1 TUBB2A TUBB2B TUBB3 TUBB4A TUBB4B TUBB6 TUBB8 TUFM TUSC2 TWF1 TWF2 TXN TXN2 TXNDC17 TXNL1 TXNRD2 UBA1 UBA6 UBE2H UBE2K UBE2L3 UBE2M UBE2O UBL3 UBL4A UBLCP1 UBQLN1 UBQLN2 UBQLN4 UBR4 UBXN1 UBXN6 UCHL1 UCHL3 UCHL5 UFL1 UFM1 UGGT1 UGP2 UNC13A UPF1 UQCC1 UQCC4 UQCR10 UQCR11 UQCRB UQCRC1 UQCRC2 UQCRH UQCRQ USO1 USP14 USP5 USP7 VAC14 VAMP1 VAMP2 VAMP3 VAMP4 VAMP5 VAMP7 VAPA VAPB VARS1 VAT1 VAT1L VBP1 VCAN VCL VCP VDAC1 VDAC2 VDAC3 VIM VKORC1L1 VMA21 VPS13C VPS13D VPS16 VPS25 VPS26A VPS26B VPS28 VPS29 VPS33A VPS33B VPS35 VPS45 VPS51 VPS52 VRTN VSNL1 VTA1 VTI1A VTI1B WASF1 WASHC3 WDFY1 WDR1 WDR37 WDR47 WDR59 WDR7 XKR6 XPNPEP1 XPO1 XRCC5 XRCC6 YARS1 YARS2 YIF1B YKT6 YWHAB YWHAE YWHAG YWHAH YWHAQ YWHAZ ZNF549 ZYX

Column: 40478_2018_Article_540.nxml--Antibody
Caption: CAA, and the AD group versus CAA, a protein was designated as CAA-specific (Fig. **3a**)  A, B and C Proteins identified as selectively altered in CAA type-1A. Significant CAA versus control and CAA versus Alzheimer's diseaseCLUAPOESUCLG2PPP2R4KTN1ACTG1TNRCOL6A3NFASCB. Significant CAA versus control or Alzheimer’s disease and ≤1 detection in other groupAPPUBLCP1SRINDPPNPC1orf123DHX15SYNPOTPM1CADPS2SERPINA3C. ≤1 detection in control and Alzheimer's disease and ≥4 in CAA OR ≤1 in CAA and ≥4 in Alzheimer’s disease and controlHLA-DRA;HLA-DQA2HTRA1APCSCOL6A2MOB2POTEIKIAA1468TMF1SGIP1
Genes (5): APCS APOE COL6A2 HTRA1 NDP

Column: 40478_2018_Article_540.nxml--Gene
Genes (28): ACTG1 APCS APOE APP CADPS2 CLU COL6A2 COL6A3 CZIB DHX15 HTRA1 KTN1 MOB2 NDP NFASC PNP POTEI PTPA RELCH SERPINA3 SGIP1 SRI SUCLG2 SYNPO TMF1 TNR TPM1 UBLCP1
